Paper: PMC12534982
Gene lists read by software from the paper's tables and supplementary files (Rummagene). Names were converted to human gene symbols, whatever the organism studied; row order is not kept.

Column: 13046_2025_3538_MOESM7_ESM.xlsx-Supplementary_Data_Table_S1-Common_name
Genes (97): AHCY, AKR1A1, ALOX5, ALPG, ALPL, AR, AURKA, AURKB, BRAF, CA13, CA4, CA5B, CCR5, CDC25B, CDK1, CDK2, CDK4, CDK5, CHEK1, CLK1, COMT, CYP11B1, CYP11B2, CYP17A1, DHODH, DUSP3, DYRK1A, DYRK1B, EGLN1, ENPP2, FTO, GCGR, GSK3B, GSTA1, HDAC1, HDAC2, HDAC6, HDAC8, HSP90AA1, HSP90AB1, HTR2B, ILK, IMPDH2, JAK2, JAK3, MAOA, MAPK1, MAPK10, MET, MMP1, MMP9, MPEG1, MPI, MTOR, NOS1, NOS2, NOS3, NOX4, NR3C1, PARP1, PDE10A, PDE4B, PDE5A, PGR, PIK3CA, PIK3CG, PIM1, PIM2, PLA2G2A, PLA2G7, PLAA, PNP, PTK2B, PTPN1, PTPN11, QDPR, QPCT, QPCTL, RAF1, RELA, RET, RPS6KA3, SERPINE1, SIGMAR1, SRC, STS, SYK, TERT, TOP1, TRAP1, TYMS, TYR, UPP1, WEE1, XDH, XIAP, YWHAG
